Source: Rummagene, which extracts columns of genes from supplementary tables. Genes are given as human symbols even where the study used another organism, and not in the table's order.

Genes (6): EGR1, KLF2, GAPDH, JUNB, FOSB, FOS
Column: 13018_2024_Article_5109.nxml-Table_1-Gene

Genes (16): ZNF428, FOSB, JUNB, TCF7, IRX5, CIC, NR4A2, EGR2, SOX4, ZNF580, MYCL, EGR1, ZBTB7B, FOS, KLF2, NANOG
Column: 13018_2024_Article_5109.nxml-Table_2-Gene

Genes (1515): TMC5, CNGB1, TSPAN31, CACNA1I, ERCC2, PIR, SPOCK1, BRIP1, HAMP, ADH1B, ZNF428, ANKRD28, HOXB3, NR6A1, SDF4, CNOT9, TMEM39B, SH2D1A, KLK1, CTSO, P3H3, CLCN5, JCHAIN, ORAI3, GDI1, CCDC88C, HTR6, WASL, FAF2, LRRC15, LILRA4, PDZRN4, ZNF544, TNFAIP2, NTRK2, NADK, NIPAL3, CXCR4, LRP12, PFAS, OGFOD3, OGT, BUD23, PDK4, CD1E, TES, NOS2, CLK4, ATG101, LETM1, UNC50, CCDC57, TIMP1, CDT1, KCNJ16, CA10, BRME1, EPN3, FTO, MAPK8, KIAA0513, SLC30A1, DPT, PLXNC1, OR7C2, CCZ1, GSTO1, SMARCD2, IFNA10, EZR, MRPS12, LONRF1, GNAI2, SELENOT, YARS1, PTCH2, OSBPL7, CD177, FAM131B, RLN1, CXCR5, LDAH, MFAP4, RDH11, ZFHX4, SPRYD7, PPP1R1A, ATG16L1, LY75, CLP1, NPTX2, APOL3, CNKSR1, FERMT1, ADA, CRTC3, INO80D, CHD3, MACROH2A2, SNTG2, ATAD5, PRX, SLC22A1, PRELP, HSPB6, CCN1, CD207, RARRES1, PSG4, PFDN2, MRPL44, LMO4, USP29, MEN1, DCHS1, SRD5A1, SERINC3, SMIM8, VPS37C, DSCAM, TASP1, TM9SF1, SRY, NME8, ZBTB16, SUSD5, ELL2, LEP, EPS8L3, COL4A4, FOS, GAP43, KIF24, GTPBP1, YWHAE, ZMIZ2, SENP5, DUOX1, CACNG1, SPG21, COQ6, VEGFC, RHOG, TRAF3IP2, HDAC7, UBXN7, TAS2R10, HOOK1, RECQL5, DPF3, PPP1R9A, NUCB1, SLC30A3, GAL, PPM1D, KRT8, GOLM1, YIPF3, STOML1, ASRGL1, TBPL1, ZNF580, LXN, PIP4K2A, TWIST1, ENTPD7, SLC19A1, SRPK3, CALML5, PRKCA, RASA2, NELFB, MRPL24, MXRA8, GLRA3, GNG7, JAKMIP2, CSPG5, GOLPH3L, TUT1, TSPO, PLTP, ITPR3, SPOCK3, ANKEF1, IKZF3, PLD3, HIPK3, CDKN1A, SLC9A7, KIF5C, SLCO4C1, VGF, NOC4L, DERL2, LIPG, PKP2, WASHC4, COQ4, FGF4, GSTM4, SEC61A1, RAPSN, TGFB1I1, HR, ADORA1, CCR5, SLC1A2, YJU2, SOX4, EDEM2, BAP1, FAT1, NDST1, B3GAT1, SLC2A3, AQP1, LTA, FKBP11, BMPR2, GEM, LAMP3, VKORC1, OR1A1, KCND1, CSRNP3, GDPD5, AKR1A1, PGLS, NCOR2, PSPN, CSF1, UXT, NUMA1, CLGN, EDA, TM7SF2, TMEM147, GABRR1, RNF24, CABYR, G6PC1, ACSM3, HAPLN2, HUWE1, SMAD6, RAB11B, FLRT3, HAND1, PLAAT3, HIF1A, SPTLC1, CETN2, GRIA4, PSEN1, PGPEP1, TRMT61A, PC, POGLUT1, GM2A, ECEL1, HTR1E, GRIA1, RGS16, SNX17, CREB3, LAG3, POU3F2, DLG4, ZFP36, RPL19, UGT2B15, BAG5, SH2B2, ANKRD2, LRP2BP, LAMB2, CCL18, FLT3, RERGL, HYAL4, SLC38A10, MRC2, THBS2, CYP4A11, ZFYVE9, GCH1, USP27X, HMBOX1, OTOF, CRYBB1, WDR6, DNA2, TAC1, OSBPL3, SEMA6A, TTC38, SLC13A1, MECR, STAG3, C1R, KIAA0232, CYLC1, SPCS1, PRAF2, DAD1, GLYAT, CD40, CYBA, TCIRG1, LIPF, OPN3, SPO11, PSAT1, WWP2, TMEM14A, ADIPOQ, PRB1, CASP8, ARC, LY6E, HNRNPUL1, PRCC, ZNF667, MT1F, FOLR1, JAM3, ADAM23, LMTK2, CTTN, ENTREP1, TMED3, FAM13C, TMEM208, SV2C, GPSM3, CSNK1G1, TAF10, U2AF2, PORCN, GYG2, STAT4, CTNS, ADGRG1, CLSTN1, DDR2, NPY1R, ALDH1A1, BLCAP, ABCC10, CTNND2, NPY2R, CDH9, LAMA1, CTSZ, NTAN1, PPIC, NAA15, PTGDR2, MCOLN1, OASL, SPTAN1, PIK3R2, UTS2, RIPOR1, MSTN, IFNA4, PPP1R12B, CGA, IKZF2, HTR4, TMEM151B, PIGT, IDUA, NDUFA10, TSSK2, ZFHX2, ATXN2, GRM1, H2AC4, MRAS, MMP26, PCDHB11, CSTB, SPON1, PLA2G15, NOMO2, DUSP5, ARSJ, BBLN, TBC1D8, GRIN1, BSG, BCL7C, CBFB, KIR2DL3, P2RY14, SLC25A32, EDF1, PINLYP, PRKAR2B, CTSH, TBX6, MAP3K6, PRDM14, MFAP2, PPP1R11, BMP7, TUBGCP5, ENG, OGFR, COMT, AMFR, SKI, PHLDA1, FOXH1, LMNB2, ATXN7, AGO3, TXNDC15, FST, OGN, KLHL25, ARPC4, UPP1, ZNF282, FCRL2, CDH20, SLC35A2, PYHIN1, SZT2, TMED2, CCN5, PDE8B, GNB1L, SPP1, TFF2, LRPAP1, HBD, AQP3, HOXA7, THAP4, EMILIN2, GFOD2, RELN, RHOQ, TM4SF5, RHBDD3, AKAP5, MGAT1, AEBP1, SHC1, TJAP1, SAP30L, PHF20L1, HBB, TM9SF3, KRT5, GP6, PARD6B, PAICS, MS4A1, MICA, MEPCE, AMELY, PLA2G2A, NCR2, CNTN2, GLE1, RAMP1, STK26, CD22, SPACA9, RBM25, HGSNAT, MYO1A, CSPG4, ALDH3A1, OR1F1, HTR1D, SLC26A3, PCOLCE, MYT1L, TINAGL1, KIR2DS1, ZNF764, SKIL, NPAP1, FGF5, NENF, H2BC11, IFIT3, LYRM4, NUDT13, KCNC2, CYSLTR2, PDLIM2, HNF4G, IGF2R, DUSP1, CDH19, OR2S2, CLN8, GPD1, SCAMP3, GBF1, PRUNE2, TSPAN4, SBNO2, B4GALT6, DLGAP2, SEMA4C, FKBP10, GPKOW, ULBP2, PAGE1, PLAAT1, IL27RA, WIPI2, OR2B2, CRISP2, ANO3, AMD1, MCTP1, PPBP, ASB13, PAPOLG, PROX1, SULF1, PRDM9, KIR2DL4, LHX2, CANT1, MMP2, GPR75, MYF6, AFG3L2, SLC17A3, RFPL1, TTYH1, ZNF292, ROR2, PIP5K1B, PNPLA3, CTSG, APCS, HBZ, ADARB2, UPF1, CASZ1, TRIM58, PTGER3, RUFY3, HPN, NLE1, PNISR, DNAJB5, CRISPLD2, CNGB3, TULP1, COQ10B, OBSCN, APOD, FABP4, APOA1, EEF1AKMT3, TCP10L, MPHOSPH9, EPHA5, B4GALT4, TPBG, C1QB, ANK1, GHSR, SDC1, CUTA, CLEC10A, CLCA4, SPP2, TNFRSF10B, NTAQ1, SEC61B, CACNG5, GALNT1, XRCC3, GMDS, BCL6, RNLS, MRPL49, OXTR, CFAP44, KLHL4, SETD1B, PADI4, ATP1B4, FBXO40, CASQ1, CDC50A, PLEKHS1, SETD1A, SRR, SLC10A3, LRTM1, RETN, TAF9B, ELAVL2, VLDLR, PGAP4, SCGN, CDH8, OMP, EPB41L4B, SGK1, MPIG6B, CACNA1C, IL18, MNX1, CHM, CD36, SLC15A3, ITGB3BP, PSMG2, OSM, USP53, KCNB2, SLC9A2, ZBTB7C, ITFG2, SNTG1, NIT2, COL6A1, ERCC6, CYSLTR1, NR3C2, CAMKMT, DDX51, CABIN1, NFKBIE, DNAH2, OPRPN, PSORS1C2, RAB27A, FBXO41, HSD3B2, CCR9, PRPS1L1, NEUROD4, CPLX3, HOXA1, WNT4, IL21R, UGCG, AKAP6, GPATCH4, TMSB4Y, RRP8, FGR, CSNK1E, SLC31A1, RPP14, TF, MED24, LGALS8, MINK1, P4HA2, TGM4, FKBP14, MED15, ASB8, EPHA4, AR, CLCNKB, CDK2AP2, GDF10, PPP4R3A, EHMT2, SMG7, PSMD9, MUC3A, CD99, ERO1B, FOXI1, RCAN3, RBFOX1, SLC2A1, SFXN1, FOXN1, SLCO1B3, PITX3, RAG1, PGAM1, CEP295, PSCA, FAS, CLDN8, SHMT1, HOXB7, AFF3, ALOX12B, MTNR1A, MUC1, ZMAT4, SUN2, NR0B2, SDF2L1, FGFR3, PPP4C, LYZL6, MT1H, GRIK3, CLSPN, ACTL7A, FRMD1, NUBP2, TM4SF4, CPA2, POLR2E, PIWIL1, MMP13, DYNLL1, HDGFL3, CTDSP1, FBXW12, CALCOCO2, TLR6, ZNF408, TM2D3, VASH1, FBXW2, H3C8, OPCML, GRIK1, LRP10, LSM5, FGFR2, AURKB, ZNF770, TNFAIP8, GPD2, MPZL1, ADRB1, LUC7L, GSTT1, TAF11, SCGB1D2, CEMIP, TBC1D19, SOX1, PIN1, NAV2, COLEC10, RCN3, SLC18A1, RELA, GAS2L1, CNTN5, CKS2, UMOD, PDE6D, CENPN, CNTNAP2, PGAM2, XRCC2, ACE2, PMP2, NBL1, ZNF423, LTBP3, CIC, SH3BGRL3, PLAU, TSPAN8, TRPC3, SLC22A17, RAB29, B3GALNT1, PTMS, RAB20, SCNN1D, ACSM5, ARHGEF38, PDZD7, GRK1, SLC16A4, FMO2, MCCC1, WDR45, MYCL, PPFIA1, AIFM1, CAPZB, MAGT1, ARHGEF18, IGF1, CUL7, RNF17, AQP8, LRRC59, KDELR2, KCNJ15, POU3F4, GLDC, G6PC3, PNLIPRP2, MAPK12, PTGDS, HK3, CIDEC, GABRA2, STAT2, SMAD7, SLC41A3, COL4A3, EGR1, MSX2, GRIN2A, NADSYN1, SLC2A10, STAT6, ASPSCR1, ACOT13, PALS1, FGG, CDIPT, HLCS, RETREG2, KLF2, LITAF, GJA1, PAPSS2, QRSL1, DEGS1, MAPK4, SAP30, FUBP1, UTY, COL9A1, POLR3K, NELL1, P3H4, OTUD4, MYO1C, ELF5, FZD1, ADH1A, FBXL15, TP53, PGCKA1, NME3, UBE2O, TPPP3, GML, RABEP2, PGAP6, KCNA4, DGKH, TRPM8, CSK, MYF5, RGS4, CDX2, GINS4, RPN1, ZNF536, SPA17, ASH1L, ANP32A, HOXB1, CEP85, DDOST, BRD3OS, PDPR, TMOD3, TCF3, ANGEL1, DNM1, GUCY2F, KCNE2, ARSF, SCRG1, EGR3, CORO1B, HEMK1, ABCA8, GSC2, PALMD, DSG1, EBF2, SLC39A4, CDC25C, TRIM45, PLEKHA4, PTGS2, MAT1A, RTL8A, HCFC2, MARCKS, KLK8, H1-4, LIN28A, CLOCK, HS6ST1, DCAF4, DAO, MUC5B, YPEL1, ABCA5, PNMA1, CHRM4, ELF4, HBS1L, MTHFR, ARHGAP32, ALDH3B2, TGFB1, MAN1B1, STEAP1, NCAM1, PKN1, SMCP, CYP2C9, CACNA2D1, C1orf174, HIC2, HIP1, BCL10, PROM1, POMC, ZFP64, OTOR, BEX3, ELSPBP1, TESPA1, HACL2, GYPC, PRB3, YIF1A, INCENP, SAR1A, LYL1, RFX4, ID2, SEC31A, FASN, SLC38A7, PCBD1, PRDM16, SERPINA3, GRHL2, CCL25, DEDD, PNPLA2, RASL10A, PPP3R1, PLIN1, CACNA1S, RPL36, EGR2, PTDSS1, TLE1, MVP, FGB, MAP2, IL36R, PYCARD, FGFBP1, HLA-F, GRAP2, H2AC15, VPS4B, NPEPPS, TK2, WNT5B, TMEM45A, ARFIP2, EMX1, HLX, NUP50, SHISAL1, ZKSCAN8, CIZ1, POU4F1, FHL1, SYNGR3, CYB5R3, ZNF529, OR10C1, SPN, SRPRA, GREB1L, RORB, SERPINA7, MC4R, DUSP14, TRIM26, RORA, SSR4, BMP1, ZFP36L1, P2RX6, ZBED8, LRP8, KLHL28, BCAP29, RAC3, CSN3, FUT4, MED9, KCNJ14, IMPG1, AANAT, CSRP1, SULT1E1, AHSG, PPP1R14B, CA4, GPR17, SLPI, SLC22A7, TRIM27, BRD7, PCDH9, LIMK2, GPA33, TRPV6, SHC3, DPYSL3, MSL1, BASP1, CLN5, ASB6, IL17RB, BACH1, RNFT1, CELA3A, TMEM35A, CAMK1D, TMEM176A, CCDC30, SNX10, CASR, CLEC11A, GOLGA7, SCN8A, SIGIRR, SLC25A10, PSG5, SLC25A24, TREML2, ZBP1, COL6A2, YRDC, SLC39A8, SHARPIN, MLANA, CCR4, SHMT2, CNMD, TIMP2, SLC2A4, COL8A2, PNMA2, SCO2, NAALAD2, DRD4, CTDP1, G6PD, GATA4, ZNF217, PRAMEF11, DGKI, ERO1A, SDC4, SLIT3, ATF6B, CCNJL, ATP6V0A2, LRRC75B, P4HB, NKX6-1, OR10H3, TAS2R4, CD58, FOSB, FGF21, RIN1, GRN, GALNT14, PCSK1, MYOF, PRKCZ, GUCY1A2, NR4A2, DEFA6, ACADL, ALOX15B, ZNF556, HOXC8, JTB, JUNB, PPFIBP1, NLGN3, CENPB, H2AC8, GIT1, PRKG1, SLC4A2, FEN1, PAFAH2, ALOX12, IKZF4, GDAP1L1, LPCAT4, ECM1, ZGPAT, PAPPA, BAD, HMG20B, ATP9B, CUZD1, CST1, TMEM231, CNTFR, ART1, RPAP2, BRSK2, GP1BA, MAGEC2, HEG1, CST3, CDH16, IK, CATSPERG, RGS2, AMACR, APOA4, FOXD1, MCM5, C1QL1, YKT6, SPHK2, MAX, TAF1C, SLC39A2, RGS3, ST3GAL4, GAK, NANOG, CDKL3, KRT38, KLHL7, JAK3, ATXN7L3B, SIKE1, NSD1, ADARB1, CRYBG2, NOTCH1, STXBP1, LDOC1, H2AC16, WNT2, IFNA2, NUDT1, PLXNA1, EXOSC1, FXYD2, CNTNAP1, CSNK1D, YIPF2, PI15, KPNA5, AGR2, KRT13, CLCN1, ZNF329, AFDN, ARHGAP22, SMCO4, FOXJ1, EHD2, SAFB, RNF19A, POLR2B, SLCO1A2, TRHR, CCDC87, ABHD17A, GJC1, FGF8, HSD17B14, CXCL2, CDON, ZSCAN12, GRPR, PAXIP1, PPP1R3A, CYP17A1, NUP62CL, OR7A17, BBOX1, RYR2, CARTPT, OR7E24, ANGPTL2, UBE2Q1, GRB14, SLC7A10, THAP3, TRNAU1AP, BGN, MTMR6, NABP2, IL12RB1, NRG1, ECT2, F8, TCF21, PFKFB2, DOT1L, SLC4A4, ATP13A1, SIX2, RTF2, SCNN1G, H2BC3, FGD2, TPR, MAN2B1, ASTN2, PMM2, CRIP1, SLC17A6, GMPPA, CNPY2, DSPP, RXFP3, SCN5A, CDH3, DUSP7, SAC3D1, ARMC6, PARM1, SPDEF, PCDHA5, NUTF2, OR10H2, CHPF2, TCF7, FTSJ1, SUGCT, KCTD13, PPIE, PHLDB1, RBM4B, CCND2, TNFAIP6, FRMD4A, OCM2, STX1A, SYCP2, TMX1, MAGEA1, MED22, PDE11A, FANCA, SH2B1, VWA7, PABPC3, ZNF668, SSX1, DNAH7, CANX, STK3, NR1H2, HS2ST1, TNFSF10, BSN, TFE3, AMBRA1, FLT3LG, RFXAP, DNASE1, C8B, ARHGDIG, ALX1, GHRH, SEC14L1, LOC728392, NFKBIB, SLC75A1, RABAC1, MTG1, PPP5C, ING1, HSPG2, GPR157, ADGRA3, CTNNAL1, HLA-A, SUSD6, SELE, ROBO3, PRKN, CAPNS1, SRPRB, CCDC198, SRI, BARD1, EFEMP2, MELTF, TUBAL3, EDEM3, C8A, GSE1, KBTBD11, KRT31, SLC28A3, CLDN9, ADAMTS2, CAT, KHK, REXO4, ZMPSTE24, SF1, CIB1, PAK3, RNF187, CCND1, PDLIM4, CRX, ABHD2, ZBTB25, COX6A2, KATNB1, LRRC14, LUZP2, EPN1, KLHL24, CNIH1, SLC25A20, IP6K1, COQ7, NPDC1, SYNPO2L, RALGPS2, PIEZO1, SLC68A1, TMEM165, LBX1, PRDX4, ECE2, ISG20L2, EP300, HLA-DPB1, NEU1, CYP11B2, IGSF3, ADAMTS13, ZPBP, OBP2A, TUBB3, ART3, CLEC4E, EIF4G1, MTX1, AMHR2, DENND1A, SNRNP35, ZNF512B, SLC7A2, DUS4L, MPV17, SLN, GREM2, B4GALT1, C11orf24, NRSN2, IRAK1, RAPGEF1, FKBP9, LPL, CRIP2, TNPO3, PRKD2, CYP2A6, KRT33A, OR2F1, ZNF682, ID3, MAGEA10, TRIP6, TOR1AIP2, SDK2, CD81, GUK1, ABLIM3, FXYD5, ERLIN1, DPP3, PAPOLB, DMRT1, ABCC9, ASIC2, SLC19A3, GRIK2, ATP1A2, HMX1, CDKN2D, ZNF839, PUS1, MAP3K3, PDP1, FGF23, PRKAA2, CYP2C19, GNA13, CBX5, RGS12, ADAM8, MCTP2, KLK5, KDELR3, SLC2A2, MARCO, CRYBB3, RNF4, XIAP, ZNF835, SERPINB5, CCDC82, MTERF4, KIR3DL1, ASMTL, PSME3, MACIR, ABCD1, DDX41, S100A9, FAM135A, HGH1, ABCB7, PDE1B, RARG, OBSL1, MTNR1B, TPST2, AGAP2, WNT7B, GJD2, MCF2L2, FAM149A, PAM16, SSR1, OSBP2, RGS1, DDRGK1, NR5A1, CA5A, ELP5, P3H2, PTER, CDC42, TNXB, EN1, USP49, CEP70, THEM6, PPARGC1A, CAMTA1, IFNA14, HELZ, REEP1, ITIH4, IER2, TMEM230, TNFSF11, NDST2, S100A11, CALY, CDK18, H2AX, SLC5A5, GNAT3, KIF2A, POR, PCBP4, CNGA1, KCNB1, NPEPL1, EIF4EBP1, MAPT, EML3, F5, SF3B4, ZBTB7B, ARL4C, IDS, TMCO6, MYH15, QSOX1, KLK3, CTSK, IER3, IRX5, NRAS, RAC2, CRYZ, PIP5K1C, TACC2, PCDHA9, KISS1, RCVRN, CYP1A1, LIMK1
Column: 13018_2024_5109_MOESM1_ESM.xlsx-Sheet1-Unnamed_1

Genes (1227): PRUNE2, CMTM1, PRCD, COL6A2, CHI3L2, CLDN11, SEPTIN12, ABI3BP, TLR1, DNLZ, BUB1B, CELSR3, NDN, PITPNM1, CCNG2, CPNE9, PCDHA3, CDC42BPG, CDCA4, LTK, PRPH, OXCT2, NDUFA13, PRG4, TG, WTIP, CAPN12, GOLGA8A, MOCOS, NR4A2, AMDHD1, ZBTB48, CCND1, AHNAK2, LARP6, RGS14, H3C8, PLCB2, COQ8B, IL17RE, CCDC24, TMEM132C, PLA2G4A, NAV2, MYH4, SLC41A2, PLCH1, CDC25B, RALGDS, KLHL35, VAX2, SYCE1L, TEX22, CFD, SEMA4C, LCP1, FSCN2, GREB1, ENHO, VWCE, CNPY4, LCNL1, SEPTIN1, TLNRD1, GGT1, SLC25A45, PCGF2, DHRS3, MNMIP1, HPCAL4, S100A13, REC8, SP6, FZD2, KLHDC7B, PTGER2, PTGFRN, SCARF1, PLCE1, EFS, LIMK1, NOL7, MAPK8IP1, EGR2, TMEM145, ADAM8, BBLN, UMODL1, PAGR1, CHRD, CDHR1, CHAF1A, ABHD17C, NUDT14, LRRC7, CHN2, MUC22, ISLR2, TPGS1, RHOB, EPHB6, CD96, SLC6A9, CFAP410, NRXN2, PRR5, SCD, CFAP99, CDCA5, KLHL17, FUOM, GET4, ECT2L, FTCD, PDE3B, PROSER3, FIBIN, FICD, PTPRF, HS3ST3A1, ACRBP, TMEM238, AGER, RGS19, CATSPERH, ADCY1, SATB2, C6orf132, FAAP24, TMEM91, FAM156B, PNMA8A, PTPRS, NEFL, KCNJ3, FBXO2, SLAMF6, SLC26A9, ADGRL1, TMEM63C, TNXB, SPHK1, C15orf62, EMC10, FAM184B, STK32C, TDO2, MYO15B, C17orf113, LRATD1, TRIB3, FDXR, GPR27, CYTH4, GPR37, PPFIA3, CGNL1, SLC4A2, NOX4, LENG9, NT5E, CTDP1, CYP3A5, BBC3, BCR, SLC6A12, CAPG, ITPKA, AKR1A1, ZAP70, ARL4C, LIPC, CCDC88B, QSOX1, THBS3, OBSL1, CD200R1, ANKDD1A, MSANTD1, MYBL2, LRRC24, SIGLEC15, TUSC1, FNDC1, SYP, TAF1C, NR0B2, CDHR5, SMCO1, KCTD19, MELTF, BCL2A1, JDP2, PCDH8, EGR1, PTH1R, PITX1, COL8A2, DUSP2, NUMBL, MDGA1, ZBED3, COL6A1, CDKN2B, BTBD19, CEACAM1, KIF15, SPOCD1, GALNT12, CARMIL1, TTYH1, BASP1, C1orf35, FBXO36, TSKU, SMARCD2, NPHP4, PODXL2, LIG1, SPDYE21, SH2D3A, VWA5A, SMPD2, MS4A4E, EZR, CEP72, GFI1, PHLDB3, CYP2D7, FLRT3, NPDC1, CDC42EP5, SHTN1, IQCN, IER2, NCR3LG1, PCOLCE, ADAM12, KRT5, OPRD1, BEST1, PRKAR1B, PLPP5, SCUBE2, ARHGEF40, PI16, APBB3, GIMAP1, FCSK, CFAP119, FMO5, SFMBT2, PGGHG, SYTL1, RHOT2, VCAN, TMEM141, IMPDH1, IGFN1, ZYX, TMEM225B, GPRC5A, GAK, CYP11A1, LRRC56, STX1B, SCAND3, TOR4A, PCOLCE2, MAP6, PLAC9, GDPD3, CD80, FAT2, SV2A, APC2, ATF5, MMP2, PLA2G5, LMX1B, POU2AF3, AP3B2, BICDL2, ITGAD, JMJD7-PLA2G4B, CD1D, CDR2L, ANLN, AMZ1, RECQL4, NAT14, FAM43B, ROR2, DNAH14, HHIPL2, MS4A14, GALNTL6, DDX54, SCNN1D, SDC2, SLAMF1, E2F1, LRRC75A, DGKQ, MAST3, RIPK2, ATP10A, CCDC57, CENPF, GREM2, FAAH, RELT, RGS1, TMEM100, CNOT12, MZT2B, NME1-NME2, SLC6A11, ZNF212, TFR2, XCR1, ARL4A, SPOCK1, CXCL10, DHRS9, MKI67, CAD, TMEM37, VILL, FBLN7, HK3, OLFML2B, SART1, MELK, HS6ST3, CLDN15, IGFBP6, JAKMIP2, NADK, ERICH1, MLPH, TEX9, CCDC120, PSTPIP1, CLEC11A, CCDC71L, MADCAM1, HRH1, IGSF22, KIAA1614, MCOLN3, CCDC102A, ZNF783, DTYMK, GALNT8, SFRP2, CARNS1, ARMCX4, NME9, RAB11FIP4, PLA2G2A, PRKCSH, CMA1, CGREF1, MUC5B, MYBPC3, TMEM200B, CRYBG1, ZNF503, MMP9, RIMBP2, PSD, CNKSR2, FBLN1, GNGT2, CYP3A4, CIDEA, SNX8, IRX3, PITPNM3, RMI2, CREB3L1, CA11, SLC28A1, CTU1, CNTF, TMEM232, DOCK5, C6orf47, KCNK9, NFKB2, PRRT3, HOXA13, EVA1B, SLC7A4, ZNF469, PGF, SP9, ARHGEF1, FGFR1, H2AC4, MNT, ATAD3B, COL19A1, MMP14, TMEM208, WSCD2, PACC1, SEMA3B, GINS4, FMNL1, FAM53A, ARR3, SCNN1A, CCDC190, SLC47A1, CRACR2A, GRIN3A, CDK9, XG, NNMT, CACNG8, TAS1R3, IDO1, ASPHD2, GPX8, CDKN1A, RNF24, LDOC1, ZNF513, SGSM2, PTTG1, SPC24, SLC13A4, RASA3, CHTF18, SMIM41, ZBTB7B, NRXN3, B4GALNT3, METTL21C, CD180, RASSF7, B3GNT7, CNTN6, IRX6, STX10, SCARA5, GRAMD4, MEX3B, ST14, CCDC154, PCDHA1, ERBB3, RUNX1, TMEM229B, MBLAC1, PKMYT1, CD14, TOP6BL, LHX9, KCNJ5, PAPPA2, SURF6, EPS8L2, MDFI, ARHGDIG, GOLGA6C, SOX4, SELE, DNAJC5B, OXER1, ARHGEF5, KCNMB2, KCNAB2, RNF227, ANXA1, LY9, ZNF428, AKR7L, BLOC1S3, NOXA1, PIPOX, PILRA, UNC13D, CD248, SYCP3, HAPLN3, CHD5, UAP1L1, PCDHA4, PIEZO2, SEC14L2, CDHR4, UST, GTF2F1, SLC25A22, MAD1L1, FADS1, SEZ6, CLIC6, ACY1, SAP25, SLAMF8, CKLF-CMTM1, TGIF2, COL5A1, SLC2A10, LZTS1, C14orf132, TENT5A, MYC, GPRIN1, CIC, OSBPL7, ANP32B, CD28, KIF21B, LRRC25, SP140, VWA5B2, DRC10, KIFC2, PLS1, MATN2, IRF2BP1, PPL, SDSL, DUSP1, NOP53, EVL, SPACA9, TYMS, MT3, RELB, NFKBIL1, NXPH4, CHST15, C1QA, NUDT18, ZFTA, IRS2, TRABD, ARHGAP30, ZNF653, MKRN3, TNFRSF11A, WDR91, SLC25A10, NOVA1, PDGFRL, DNAJC22, IL2RA, CD19, RGS2, MAP4K1, NIBAN3, CTNND2, ZSWIM4, SPX, ARHGAP33, PLEKHO1, PCYOX1L, DDX47, CLMP, GNA15, HAUS7, PERP, FANCA, GRIK2, LOXL4, PLXNB3, RPS6KA1, CDO1, CDH2, PWWP2B, MBOAT7, MLXIPL, PTGER4, TLR2, RASGRP4, LEP, SMIM1, CCN5, S100A10, H2BC7, TNFRSF25, TPD52, PALD1, MYCBPAP, SGSM1, POFUT2, C8orf82, NDOR1, SLC13A3, KAZALD1, TIGD3, MMP23B, LTBP4, KRT7, CYP2E1, VMO1, GALNT5, NAIP, ZNF580, CIMAP1C, LAMC3, PDXP, GPSM1, CSRNP1, TECTA, TBC1D10C, NRCAM, APOL4, SLC19A1, SPP1, ADGRV1, TRPM3, RAB3IL1, SCD5, TSNARE1, PLSCR3, FOS, SASH3, MYCL, FSTL3, SCARF2, ANAPC2, RUSF1, FOXD4, VPS37B, H2BC26, ITIH2, IFFO2, SEMA7A, CACFD1, SOCS1, FST, DNASE1L2, SKAP1, TBX18, C11orf21, CDC14B, CDC7, CRYBG2, SLCO2A1, ELOVL3, GRIA3, POTEE, GADD45A, SYNE3, SMIM5, PRX, UBASH3B, DBN1, NPEPL1, PLXNB1, APBA2, TMEM243, SEC14L6, SIGIRR, RABEP2, ARFGAP1, EREG, KLF2, CARMIL3, TDRD10, PTGS2, BAMBI, ZFP36, LAMB3, H1-5, PODN, HTRA4, PTX3, TCAF2, ID2, ROBO3, EPB41L3, APBB1IP, TNFAIP2, ALDH16A1, NCKAP5L, KCNG1, CARD9, AMPH, MAMDC2, FGF18, WBP1, TMEM160, CXorf58, RPS19, FCRLA, DUSP18, TRIP13, H3C11, CLEC10A, GDPD5, SERPINB8, PENK, AMN, RPL18, LRP1, DNAH9, THRSP, ZNF467, DHRS1, FGF17, AFF3, PDGFRA, VSIG10L, MAP3K8, MYO15A, TRAF2, SAMD5, RASSF1, C3, CBX8, CD8B, NEK2, TSHZ2, BOC, SFRP4, LMO2, MS4A2, EYA2, COL12A1, PRSS53, RASD1, TRPV3, AP1S1, ZGLP1, DMRT3, TEKTIP1, SERPINH1, H2BC10, MAP1LC3C, COL18A1, LRRC45, LST1, TUBA1C, MGAT3, TRADD, KLHL2, GAB2, ERF, CD5, CNTNAP4, PRPS2, SPAG17, ZNF273, FABP2, FNDC4, AIM2, ENOX1, SUSD4, FANCI, TRIM62, TENT5B, PPP1R35, SLC38A1, SULT1A2, CDK20, EME2, GLIPR2, APOBEC3G, MAP1A, CHGB, IGFBP3, COL11A1, CCDC88C, KCTD14, ARC, TRAF1, CTSG, PPP2R2B, DHRS13, SELP, SLC16A1, CD6, SERPINE2, ARPC1B, CCN3, TBX5, CBARP, CYB5R2, CAPN10, DMRT2, IL6, CRABP2, SLC25A43, DND1, COL5A3, ADCYAP1R1, LIMD2, ARPC4-TTLL3, APOBR, SSBP4, HOXD8, MFAP4, TRIM46, P2RY11, MCOLN2, COL9A3, SLC49A3, BICDL1, SCG2, SLA, CACNA1F, RUNX2, LOXL1, LLGL2, DPT, MYH1, GNB3, SHLD3, SPMIP1, ANKLE1, ADAT3, AFAP1, CPPED1, RADIL, TP73, SPAG5, INSYN1, WDR81, CXCL1, CD82, DAPK1, SKOR1, CAVIN3, LRRC73, CCL2, SLC2A6, PFKL, PTPN7, HPDL, AQP7B, PSD2, ZNF837, CPEB1, TIGD4, CD209, DLEC1, PRLR, TTC34, ITGA4, ADGRA2, CDT1, MYOF, MYOC, MRC1, C6, TBX19, UTS2R, FBXL15, LIF, TIPE2, ADCK2, ID3, CST3, ENPP5, NKD1, GLB1L2, TPBG, CAPS, NFATC4, RAB40AL, EFNA5, EXOC3L4, KIF7, LRRN4CL, FSTL4, RND3, FNDC11, HELZ2, ITGA3, SEZ6L, ANKRD13B, IQCJ-SCHIP1, CRHBP, SPON1, TPSB2, RAMP3, MESP1, GATA5, COMP, GPR35, SLC4A3, ARHGEF16, ARSI, C1orf159, METRNL, MYH9, MMP24, DLGAP3, ADH1C, TUB, CRACDL, NPTXR, LYNX1, LRRC4C, IPCEF1, SULT1A3, A4GALT, STX11, PCNX3, TUBG2, RINL, ASF1B, THSD8, SH3BGRL3, SOWAHC, OAF, CILP, PLCB3, ITGA9, IKBKG, DCLK1, PLEKHA4, FBXO17, CCDC61, CCNA2, HTD2, MS4A4A, FAM135B, HACL2, SERPINE1, SOX8, GRM5, TMPRSS3, RAPGEF3, CXCR3, RASGRP1, POLD1, ASL, CRTAC1, PGAP3, MTSS1, FAM178B, RAC3, KIF11, GPR34, LTB4R2, SMAD9, APOB, HR, C16orf86, SESN3, RGS10, FBXL19, CENPA, ENKD1, CCDC8, SIX5, ITPKC, NUMA1, SPTBN5, TUBB6, SMAD7, DTNB, PHGDH, SDK1, FASN, NALCN, TMEM98, P2RY6, NCAPG, GRM7, DEF8, SNX7, GCNT2, EPHA6, COL6A3, TIGD5, FKBP11, BTNL8, P2RX1, SPARC, OLFM2, ARSG, PHACTR3, CASP8, SCART1, PNMA8C, TFPI2, BCL3, MOGS, PNMA8B, OIP5, WDR76, OTUB2, PRR7, ARHGEF18, EXOC3L2, SCIN, H4C1, PANX2, LSP1, JOSD2, TGFBR3L, PALM, LANCL3, MCTP2, EBF1, FAM171A1, ANTXR2, OSR1, KRT18, TROAP, BID, RTN4R, DSEL, MYH3, H2BC8, ESPNL, CD44, FMOD, PVALB, NIPAL1, APOE, GRAP2, CEP170B, TRIM8, TRIOBP, OGFR, ARHGAP11A, MEIS2, ABCA7, HHIP, SGK2, TCF7, MCUB, B3GAT2, CCL5, TAMALIN, CERS4, MROH1, CCR7, SETSIP, RNF112, GSN, F3, CEP126, NPR3, WWOX, TPCN2, IRX5, TMEM176A, ZDHHC15, IL16, SAA2, CD52, ADGRG7, NPNT, HOXD9, RHOF, KCNA3, SIGLEC1, TMEM198, TYRO3, KCNQ2, WFIKKN1, CADM3, APOBEC3C, EPHA10, CXCL16, EEF1A1, PTK2B, ANG, KCNC3, SLC1A5, NACAD, MEX3D, MS4A7, SLC2A13, CACNB2, SH3BP5, ELN, MPDU1, AACS, TRMT9B, PTGFR, SLC39A14, CLCN7, BRAT1, ASPRV1, TRIM56, TLCD3B, EDEM2, ZNF385A, ST3GAL4, ADAMTS14, MAP3K21, B3GALT1, SUN2, SPATA21, GPR153, CPXM2, SLC43A3, SLC10A5, PRMT2IP, PRKD2, MYL5, TCEAL3, ALK, GALE, DLGAP1, TIPE3, DUSP4, SH3BP1, PHLDA1, NANOG, PRSS36, CYP21A2, SIRPA, UBASH3A, PFKP, USP35, PHLDA3, H3C6, ATP13A1, GRIK4, CERKL, TMCO6, SFRP1, MAN1B1, CST7, MED12L, SLC25A1, CPT1C, PRR33, PRRT2, MAB21L1, TMEM35A, MEGF6, MROH6, KIAA0513, MAP7, PCDHB12, TESPA1, TP53I11, TLCD3A, SOD3, MRGPRF, GPC2, IRAK1, LPAR1, CHFR, PARVG, FXYD7, GEM, RAB44, DHX58, ID4, PHTF2, RAVER1, BRMS1, PTRH1, JRK, MZT2A, VPS9D1, PABPC3, CNN2, SAA4, SAMD11, SPIRE2, WNT5B, GFRA2, CEBPA, MILR1, FRMD8, FGD1, STPG4, CHRND, FOSB, PHRF1, ERFL, EHMT2, FBL, ABTB3, GPR173, GLYAT, SAXO4, MST1, MAP3K6, PRKCB, ANKRD65, CIT, DPH3, F13A1, ARHGAP45, AMDHD2, PRDM8, HRK, TIMM29, PIF1, RNASEK, MYO5B, CHAD, KCNK7, CMTM7, PARP10, GAS1, IL12RB2, FAM180A, FSIP1, TVP23C, TMEM178A, DEGS2, WDFY4, CDON, KDM2B, HDC, CAMSAP3, SCN1A, ADM, JUNB, ITGA11, CLCNKB, LRRC27, CAPN15, EMID1, SMCO2, PCDHB10, FAM180B, SORCS2
Column: 13018_2024_5109_MOESM1_ESM.xlsx-Sheet1-Unnamed_6

Paper: PMC11443708 (part 1 of 2)
